Paper: PMC8141066
Source: Rummagene, which extracts columns of genes from supplementary tables. Genes are given as human symbols even where the study used another organism, and not in the table's order.

Column: 41380_2020_940_MOESM2_ESM.docx-2-Supplementary_Table_S3_Mass_Spectrometry_Identified_Protein_Candidates_That_were_Pulled-Down_by_ERICH3_antibody_Ab-Ex14
Caption: The reagents used, including antibodies, plasmids, and other reagents are listed in Supplementary Table S**1**  Supplementary Tables
Genes (48): TUBA1C, TUBB, AAK1, RPA1, PARP1, SSBP1, RPL29, DDX17, TUBB2B, VIM, SEC16A, XRCC1, EMD, ECM1, TUBB4B, TMOD1, LIMCH1, ALK, LTF, CLTC, TMPO, IMMT, XRCC5, RANGAP1, BPIFB1, MCC, EEF1A1, POF1B, MYH10, ERICH3, SREBF2, CUX1, AP2A2, CHD4, INA, LMNA, H2AC12, RPS18, RPL4, MYL6, PIK3C2A, KPNB1, JCHAIN, TCF4, HNRNPM, JAKMIP2, UBA52, LMO7
